Paper: PMC8763000
Gene lists read by software from the paper's tables and supplementary files (Rummagene). Names were converted to human gene symbols, whatever the organism studied; row order is not kept.

Column: cbm-19-056.nxml--Cluster_cellular_subtype
Caption: Figure 2A and **Table 1**  Functional characteristics of cell typesC1C2C3C4C5C6C7
Genes (6): C2, C3, C4A, C5, C6, C7
